Source: Rummagene, which extracts columns of genes from supplementary tables. Genes are given as human symbols even where the study used another organism, and not in the table's order.

Genes (5): EEF1G, GABRQ, GPI, MAPT, PSMA5
Column: 1471-2164-14-351-S8.xlsx-GST-GST_Glutathione-S-transferases_genes
Caption: expression profiles of genes related to 15 ROS-related gene families (Table 4, Additional file **8**)  Additional file 8: Table S4Expression profiles of ROS-related genes induced by ferulic acid stress  Click here for file

Paper: PMC4008027
